Paper: PMC12580880 (part 9 of 20)
Source: Rummagene, which extracts columns of genes from supplementary tables. Genes are given as human symbols even where the study used another organism, and not in the table's order.

Column: CAS-116-3066-s010.xlsx-Lung_down-Lung_M_338
Genes (206): ACBD5 ACTR10 ACVR2A AGGF1 ALKBH8 AMZ2 ANKRD9 ARFIP1 ARL2BP ARMC1 ASAH2 ASAH2B ASNSD1 BAZ2A BPNT1 C2orf76 C6orf120 CASP10 CASP6 CCDC112 CCDC85C CDC23 CDK7 CEP20 CIMAP1A CLNS1A CNEP1R1 COG6 COMMD2 COMMD8 COPS4 COX15 CTDSP2 CUX1 CWC15 DCAF5 DCK DCPH1 DDA1 DENR DHFR2 DPH5 DSCC1 DTD2 DTWD2 DUSP11 ECHDC1 EDC3 EDRF1 EHHADH ELMOD2 ELP4 ESCO1 ESD EXOC6 FAHD1 FAR2 FEZ2 FIGNL1 FRRS1 GINS3 GNPDA2 GPATCH11 GPATCH2 GPR180 GTF2H5 GTPBP10 GTPBP8 GUF1 GYS1 HACD3 HAUS4 HLTF HPF1 HSCB IMPA1 IRGQ ISCA1 ITPKB JKAMP KAT8 KCNMB3 KCTD2 KDM1A KDM5B L3MBTL3 LACTB2 LAMTOR3 LIN9 MANEA MAP6D1 MARK4 MBLAC2 MED26 METTL6 MICU1 MICU2 MIS18A MPI MRPL1 MRPL30 MRPS27 MRS2 MS4A10 MTAP MTX2 NAT2 NDUFB5 NFU1 NFXL1 NRK NUP37 OCIAD1 ORC5 PALM2AKAP2 PARG PARP11 PDCL PDE4A PFDN4 PHF12 PHF21A PLAGL2 PMS1 PPP1R21 PRKACB PRKAG1 PRKD2 PTER PUS7L QRSL1 RAD18 RAD51C RAD9B RCBTB1 REST RFESD RIMBP3 RIPK1 RNF14 RNF169 RNF5 RPAP1 RTCA RXYLT1 SAAL1 SCRN3 SDHA SIKE1 SKA2 SLC10A7 SLC35A5 SLC60A2 SLF1 SMARCAD1 SNX33 SOCS6 SPAST SPDL1 SRC ST6GALNAC6 STAM2 TATDN1 TBCE TENT4A TET1 TEX29 TFB1M TGDS THTPA TIGD6 TIMM21 TIPIN TLR3 TM6SF1 TMA16 TMEM144 TMEM182 TPRKB TRIM39 TRUB1 TSTD2 TTF1 UBE2H UBE2I UFSP2 UPF2 USP46 VPS4B WHAMM XKR9 ZBTB49 ZBTB5 ZKSCAN2 ZNF268 ZNF300 ZNF37A ZNF45 ZNF600 ZNF641 ZNF660 ZNF674 ZNF708 ZNF75A ZSCAN29 ZSCAN32

Column: CAS-116-3066-s010.xlsx-Lung_down-Lung_M_34
Genes (266): ACBD5 ACTR10 ACVR2A ADAT2 AGGF1 ALKBH8 AMZ2 ANKRD9 APEX1 ARFIP1 ARL2BP ARMC1 ARMH3 ASAH2 ASAH2B ASNSD1 ATP8B3 BAZ2A BPNT1 C2orf76 C6orf120 CARD14 CASP10 CASP6 CCDC112 CCDC85C CDC23 CDK7 CEP20 CIMAP1A CLNS1A CNEP1R1 COG6 COMMD2 COMMD8 COMMD9 COPS4 COX15 CPSF3 CTDSP2 CUX1 CWC15 DCAF5 DCK DCPH1 DDA1 DENR DHDDS DHFR2 DISP2 DPH5 DSCC1 DTD2 DTWD2 DUS2 DUSP11 DUSP28 ECHDC1 EDC3 EDRF1 EHHADH ELAC2 ELMOD2 ELP4 ESCO1 ESD EXOC6 FAHD1 FAM156A FANCE FAR2 FBXO10 FEZ2 FIGNL1 FRRS1 GINS3 GKAP1 GNPDA2 GPATCH11 GPATCH2 GPR180 GTF2H5 GTPBP10 GTPBP8 GUF1 GYS1 HACD3 HAUS4 HEATR3 HECTD3 HLTF HPF1 HPS1 HSCB HTATIP2 HVCN1 IFFO1 IMPA1 IRGQ ISCA1 ITPKB JKAMP KAT8 KCNMB3 KCTD2 KDM1A KDM5B L3MBTL3 LACTB2 LAMTOR3 LIN9 LOXL3 MANEA MAP6D1 MARK4 MBLAC2 MED26 METTL6 MICU1 MICU2 MIS18A MNMIP1 MPI MRPL1 MRPL30 MRPS27 MRS2 MS4A10 MTAP MTCL3 MTFR1L MTX2 NAGPA NAT2 NDUFAF5 NDUFB5 NFU1 NFXL1 NOD1 NRK NUP37 OCIAD1 ORC5 PALM2AKAP2 PARG PARP11 PDCL PDE4A PFDN4 PHAF1 PHF12 PHF21A PLAGL2 PMS1 PPP1R21 PREP PRKACB PRKAG1 PRKD2 PRSS36 PTER PUS7L PYM1 QRSL1 R3HCC1L RAD18 RAD51C RAD9B RCBTB1 RENBP REST RFESD RIMBP3 RIPK1 RNF14 RNF169 RNF31 RNF5 RPAP1 RTCA RTN4IP1 RXYLT1 SAAL1 SCRN3 SDHA SFXN5 SIKE1 SKA2 SLC10A7 SLC29A3 SLC35A5 SLC36A1 SLC38A7 SLC60A2 SLC66A1 SLC68A1 SLF1 SMARCAD1 SNX33 SOCS6 SPAST SPATA12 SPDL1 SRC ST6GALNAC6 STAM2 STRADA STX18 TAF7L TANGO2 TATDN1 TBCE TCHH TENT4A TET1 TEX29 TFB1M TGDS THTPA TIGD6 TIMCC TIMM21 TIPIN TLR3 TLR7 TM6SF1 TMA16 TMEM144 TMEM182 TMUB2 TNFRSF14 TOR2A TPRKB TRIM39 TRUB1 TSTD2 TTF1 UBE2H UBE2I UFSP2 UPF2 USP46 VAC14 VPS33B VPS4B VSIG10L WHAMM XKR9 ZBTB49 ZBTB5 ZFYVE26 ZKSCAN2 ZNF124 ZNF268 ZNF300 ZNF37A ZNF45 ZNF600 ZNF641 ZNF660 ZNF674 ZNF700 ZNF708 ZNF75A ZSCAN29 ZSCAN32

Column: CAS-116-3066-s010.xlsx-Lung_down-Lung_M_575
Genes (15): AOC1 CCL17 CCL22 CCL24 CD1A CD1B CD1C CD1E CD207 CETP CLEC4F FCER1A PLD4 RASAL1 S100B

Column: CAS-116-3066-s010.xlsx-Lung_down-Lung_M_692
Genes (60): AURKA AURKB BIRC5 BRIP1 CCN6 CCNA2 CCNB1 CCNB2 CDC20 CDCA2 CDCA3 CDCA8 CDK1 CDKN3 CENPA CENPF CENPP CENPW CEP55 DEPDC1 DLGAP5 E2F2 FOXM1 GTSE1 HJURP HMMR INCENP KIF18B KIF20A KIF2C KIF4A KNTC1 MAD2L1 MKI67 MND1 NCAPG NEIL3 NEK2 NUF2 PBK PIF1 PIMREG PLK1 PRR11 RAD51AP1 RDM1 RRM2 SPC24 STIL TACC3 TDP1 TICRR TK1 TLCD3B TMEM179 TOP2A TPX2 TROAP TTK UBE2C

Column: CAS-116-3066-s010.xlsx-Lung_down-Lung_M_696
Genes (20): C4orf46 C5orf34 CCL13 CDC25A CDC45 CDC6 CDCA4 CLSPN FANCB FANCG GINS2 HELLS MCM4 MCM6 NCAPD3 POLE2 RGPD5 RRM1 UHRF1 WDHD1

Column: CAS-116-3066-s010.xlsx-Lung_down-Lung_M_769
Genes (17): BORA BRCA1 BRI3BP CEP15 DAND5 DTYMK MCM8 NUDT1 PAFAH1B3 PRADC1 PRR19 RFC4 RNASEH2A RPL39L TIMELESS ZFP92 ZNF160

Column: CAS-116-3066-s010.xlsx-Kidney_up-Kidney_M_1099
Genes (6): ECM1 EIF4A2 HMGB1 NEU1 S100A5 TOP1

Column: CAS-116-3066-s010.xlsx-Kidney_up-Kidney_M_875
Genes (12): ARG1 IL1B MRPL27 NDUFB2 NDUFV3 PIGG RNF135 RPP14 SOD1 SYCP2 VPS13C ZNF576

Column: CAS-116-3066-s010.xlsx-Kidney_down-Kidney_M_1037
Genes (33): BTBD7 C3orf38 CBLB CCNY CRB3 DNAJC2 DNAJC9 DNAL1 GAL3ST1 IL6 LDHC MAFB MAOA MCL1 MFAP3L PAK4 PHYHIPL PITPNB PRDM1 PRRG2 RXRA SH3BP5 SLCO4C1 SLCO5A1 TMEM139 TNFAIP6 TRA2B TSC22D3 UHRF2 ZFPM2 ZNF207 ZRANB2 ZW10

Column: CAS-116-3066-s010.xlsx-Kidney_down-Kidney_M_1090
Genes (15): APOA1 ARHGAP29 CMPK2 HERC6 IFI27 IFI44 IFI44L IFI6 ISG15 MX1 OAS1 OAS3 OASL RPS6KC1 RSAD2

Column: CAS-116-3066-s010.xlsx-Kidney_down-Kidney_M_12
Genes (27): AP5S1 ARGLU1 B3GNT3 CNN3 EMC1 GANAB GCC2 GTF2H2C HIVEP1 HNRNPH3 HSPBP1 INPP5B LMO2 LPAR6 METTL16 NAIF1 NPFFR1 PABIR3 PLOD3 RAMP2 SMC1A SOX18 TLE4 TMEM88 ZDBF2 ZNF19 ZNF830

Column: CAS-116-3066-s010.xlsx-Kidney_down-Kidney_M_1224
Genes (12): CD163L1 CDCA3 CHTF18 EME1 HAUS5 KPLCE MCM7 OXTR PLK1 PPP1R14D TRIM28 WRAP53

Column: CAS-116-3066-s010.xlsx-Kidney_down-Kidney_M_1607
Genes (61): ADGRE2 AGPAT1 APOO BBC3 C1orf216 C4orf36 CDC42EP1 CELSR3 CENPS-CORT CEP170 CHRDL2 CLEC17A COL4A1 COL4A2 COQ4 COQ9 CYP17A1 ETS1 EXT1 FADS3 FBXO32 FNTB FSTL3 GAB2 GAS7 GLIPR1 GLUL IFI16 IL18RAP ITPRIP KDM5B LDHD LOXL2 MAP1B MARCHF1 MMP14 MON1A NBL1 NDUFA8 NLRP3 PDHA1 PLEKHO2 PPP1R16A PPP1R18 PPWD1 PRR16 RASA3 RELL1 RIN1 RMND5A SACS SERPINE1 SETD3 SLA SLC9B2 SPIB TBC1D13 THBS1 UBE2QL1 USP30 ZEB1

Column: CAS-116-3066-s010.xlsx-Kidney_down-Kidney_M_1678
Genes (16): BLCAP COL6A2 DKK2 FKBP10 FLNA FSTL1 JAML MYADM MYO1F PDLIM1 PIK3R6 PLEKHG2 TEKT1 TGFB1I1 TMEM71 TPM4

Column: CAS-116-3066-s010.xlsx-Kidney_down-Kidney_M_1686
Genes (13): A2M ANTXR1 CPXM1 FKBP7 GLT8D2 LAMA2 MMP24OS NPAT PGP RGS4 SLC24A3 TIMP2 WSB2

Column: CAS-116-3066-s010.xlsx-Kidney_down-Kidney_M_1694
Genes (83): ACOT12 ADAM19 ADCY7 ALDH1L2 ANP32B AOAH APOBEC3C APOBEC3F ARRDC5 B2M BIN2 BRINP3 BTK C12orf56 C1orf115 C6orf136 CD244 CD37 CD38 CD48 CD99 CSF2RB CTHRC1 CTSG CXCR4 CYRIB CYTH4 DKK1 DMTN DOCK10 DOCK2 DTHD1 ELF1 EVI2B FCHSD1 FXYD5 GNAI2 GPHA2 GPR183 GRB14 HASPIN HDAC9 HLA-B IL9R ISG20 KCNA3 KIF19 KLHL6 LRRC37A3 MAN2B1 MARCHF10 MCCC1 NKG7 NOD2 NR2F6 OXGR1 PAF1 PARVG PIK3CG PLLP PSTPIP1 PTPRC PYURF RAC2 RASSF5 RCN1 RHOH SELPLG SFRP2 SLC7A13 SPSB4 TAGAP TBC1D30 THEM6 TINF2 TMEM156 TWIST1 UBP1 UCN2 WAS WASHC2C WDFY4 WNT5B

Column: CAS-116-3066-s010.xlsx-Kidney_down-Kidney_M_1719
Genes (19): ASF1B ASPM ATAD2 CCNB1 CENPW DEPDC1 ERCC6L EZH2 FANCA LMNB1 MANBA NID2 PCP4 PRC1 PUS7 RUMY2 SLC24A4 SMC4 SPC24

Column: CAS-116-3066-s010.xlsx-Kidney_down-Kidney_M_1723
Genes (73): ANLN AURKB BIRC5 BUB1 BUB1B BUB3 CABYR CAD CDC45 CDC6 CDCA2 CDK4 CDKN3 CENPA CENPF CENPI CEP55 COTL1 DTL E2F2 E2F7 E2F8 ERN2 ESCO2 FAM8A1 FKBP1A FLG2 FOXM1 GTSE1 IL1RN IQGAP3 KIF11 KIF2C KIF4A MAD2L1 MELK MKI67 MMP1 MTBP MYBL2 MYC NDC80 NEIL3 NUF2 PCLAF PDZRN3 PKMYT1 POLQ PTTG1 RAD54L RBM12B RBM20 RBMX2 RDM1 RRM2 SERPINB3 SGO1 SKA1 SLC20A1 SLC25A28 SNRPA TMCO4 TOP2A TPX2 TRAF2 TROAP TYMS UBE2C UBE2S UHRF1 USF3 WDR4 ZNF396

Column: CAS-116-3066-s010.xlsx-Kidney_down-Kidney_M_1748
Genes (46): AFMID AKAP3 APOL1 BTN2A2 C15orf40 C19orf25 C2orf72 CASP1 CCDC110 CCDC80 CD248 CD70 CGAS CLIP3 EVI5L FIP1L1 FMO5 GC GNB4 GPR108 GPR65 GPT HK2 HNRNPA3 IFT88 IL33 MAGIX MLKL MT2A NAA60 NRP2 PNMA6A RBP2 RFTN1 SEMA7A SERPINB9 SLC25A48 SNAI1 SP140 STPG2 TAP1 TNFAIP3 TRPV2 TYMP ZFYVE19 ZNF76

Column: CAS-116-3066-s010.xlsx-Kidney_down-Kidney_M_1845
Genes (8): AQP11 CCL2 CLUH CMTM3 DISC1 ENTPD5 EREG NLRP12

Column: CAS-116-3066-s010.xlsx-Kidney_down-Kidney_M_1887
Genes (26): APAF1 BTN1A1 CHRFAM7A CLDN6 CXCL1 DAW1 ENDOG ESRRA FCN1 HNRNPA0 HRH1 KCNS1 MCEMP1 MCRIP2 MMP7 MYPOP PABPC3 PFKL PPP1R8 PXDN RNF125 SRRM1 SYT16 THAP4 UTP25 ZNF738

Column: CAS-116-3066-s010.xlsx-Kidney_down-Kidney_M_193
Genes (35): APOA1 ARHGAP29 CMPK2 CUL2 GBP4 HERC6 IFI27 IFI44 IFI44L IFI6 IFIH1 IFIT3 ISG15 LOC107984876 LYPD5 MX1 MX2 OAS1 OAS2 OAS3 OASL PADI1 PSMB9 RPS6KC1 RSAD2 SAMD9 SAMD9L SCLT1 SEC16B SLC25A18 SP110 TDRD7 TIGD3 UBE2L6 USP24

Column: CAS-116-3066-s010.xlsx-Kidney_down-Kidney_M_228
Genes (38): CD163L1 CDCA3 CHTF18 DAZAP1 DCD EME1 FAHD2A FUS HAUS5 HPDL INF2 IRS2 KPLCE KPRP KRT77 KRTDAP LCE2B LGALS7 LPL MCM7 MSH6 NAALADL1 NCAPD3 NOC2L NSD2 OXTR PDGFD PLEKHG4 PLK1 POLD1 PPP1R14D PRKRA PSAPL1 RPUSD4 TRIM28 TRMT44 VPS4A WRAP53

Column: CAS-116-3066-s010.xlsx-Kidney_down-Kidney_M_3178
Genes (44): ADGRE2 AGPAT1 APOO C4orf36 CDC42EP1 CELSR3 CENPS-CORT CEP170 CHRDL2 CLEC17A COQ4 COQ9 CYP17A1 ETS1 EXT1 FADS3 FBXO32 FSTL3 GAB2 GLUL IFI16 LDHD MAP1B MARCHF1 MMP14 MON1A NBL1 NDUFA8 NLRP3 PDHA1 PLEKHO2 PPP1R16A PPP1R18 PPWD1 PRR16 RASA3 RELL1 SACS SLA SLC9B2 SPIB TBC1D13 THBS1 ZEB1

Column: CAS-116-3066-s010.xlsx-Kidney_down-Kidney_M_3309
Genes (30): ACOT12 AOAH APOBEC3C ARRDC5 B2M BTK CD38 CSF2RB CTHRC1 CTSG DKK1 DOCK2 DTHD1 EVI2B FCHSD1 FXYD5 GNAI2 GPHA2 HASPIN HLA-B MAN2B1 NOD2 PSTPIP1 PTPRC RAC2 RCN1 RHOH SFRP2 TAGAP WNT5B

Column: CAS-116-3066-s010.xlsx-Kidney_down-Kidney_M_3367
Genes (16): ASF1B ASPM ATAD2 CCNB1 CENPW DEPDC1 ERCC6L EZH2 FANCA LMNB1 PCP4 PRC1 PUS7 RUMY2 SMC4 SPC24

Column: CAS-116-3066-s010.xlsx-Kidney_down-Kidney_M_3370
Genes (60): ANLN AURKB BIRC5 BUB1 BUB3 CABYR CAD CDC45 CDC6 CDCA2 CDKN3 CENPA CENPF CEP55 DTL E2F2 E2F7 E2F8 ERN2 ESCO2 FAM8A1 FKBP1A FLG2 FOXM1 IL1RN IQGAP3 KIF2C KIF4A MELK MKI67 MMP1 MYBL2 MYC NDC80 NEIL3 NUF2 PCLAF PDZRN3 PKMYT1 POLQ RAD54L RBM12B RDM1 RRM2 SERPINB3 SGO1 SKA1 SLC20A1 SLC25A28 SNRPA TMCO4 TOP2A TPX2 TRAF2 TROAP UBE2C UBE2S UHRF1 USF3 WDR4

Column: CAS-116-3066-s010.xlsx-Kidney_down-Kidney_M_3401
Genes (28): AFMID AKAP3 BTN2A2 C19orf25 C2orf72 CASP1 CCDC80 CD248 CD70 CLIP3 EVI5L FIP1L1 GPR108 GPR65 HK2 HNRNPA3 MAGIX MT2A NAA60 NRP2 RFTN1 SEMA7A SERPINB9 SNAI1 SP140 TNFAIP3 TRPV2 TYMP

Column: CAS-116-3066-s010.xlsx-Kidney_down-Kidney_M_3475
Genes (21): AQP9 BBS2 CCL20 CD93 ECI1 EPM2A FBXO48 IFITM2 KCNJ2 LETMD1 LILRA6 LILRB3 MEFV MLIP MLLT11 PEBP1 PINK1 PTAFR RRM2B SPDYE10 TADA2A

Column: CAS-116-3066-s010.xlsx-Kidney_down-Kidney_M_3532
Genes (11): ACOX3 ARHGAP23 CFB HPSE HRH2 IRF2 RNF169 ROBO1 SIRT3 USP1 ZBTB18

Column: CAS-116-3066-s010.xlsx-Kidney_down-Kidney_M_381
Genes (137): ABHD6 ADGRE2 AGPAT1 APOO BBC3 C1orf216 C4orf36 C9orf43 CD72 CDC42EP1 CDC42SE1 CDK2AP2 CDX1 CELSR3 CENPS-CORT CEP170 CFAP107 CHRDL2 CLEC17A CLEC2D COL15A1 COL4A1 COL4A2 COQ4 COQ9 CSF3R CYP17A1 DCAF10 DEPP1 DUSP3 EEPD1 ETS1 EXT1 FADS3 FAM151B FAM78A FBXO32 FHOD1 FNTB FREM2 FSTL3 GAB2 GAS7 GASK1A GBA2 GCFC2 GET1 GLIPR1 GLUL H3C14 H3C15 HAPLN3 IFI16 IL18RAP IMPDH1 INPP5D IPO13 ITGA5 ITGAX ITPRIP JAK3 KCNF1 KDM5B KLF15 LDHD LMBR1 LOXL2 LRRK1 MAP1B MARCHF1 MEF2C MMP14 MON1A MS4A2 NAPSA NBL1 NBPF8 NDUFA8 NLRP3 NT5C3B NTF3 OCIAD1 P2RY8 PDHA1 PLBD2 PLEKHF1 PLEKHO2 POLR2J2 PPARGC1A PPP1R16A PPP1R18 PPWD1 PRR16 RAB27A RASA3 RBM8A RELL1 RGPD2 RIN1 RMND5A RNF152 RUBCNL SACS SAP30 SERPINE1 SETD3 SH2B3 SLA SLC11A1 SLC9A5 SLC9B2 SPATA12 SPATA4 SPECC1 SPIB SPRED1 STAMBPL1 STMN3 SYCP1 TBC1D13 TCF4 TCF7 THBS1 TMC6 TMEM121B TMEM17 TMEM192 TMPRSS11E TRAF5 TSPYL2 TTC12 UBE2QL1 USP30 VWCE WNT9A ZEB1 ZNF527

Column: CAS-116-3066-s010.xlsx-Kidney_down-Kidney_M_393
Genes (128): ACOT12 ADAM19 ADAT2 ADCY7 ALDH1L2 ANP32B AOAH APOBEC3C APOBEC3F AREG ARRDC5 ATG4D B2M BIN2 BRINP3 BTBD10 BTK C12orf56 C1orf115 C6orf136 CALU CD244 CD37 CD38 CD48 CD99 CEBPG CHST11 CKAP4 CNIH3 CORT CSF2RB CSGALNACT2 CTHRC1 CTSG CXCR4 CYRIB CYTH4 DKK1 DMTN DOCK10 DOCK2 DTHD1 ELF1 ENDOV EVI2B FBXL15 FCHSD1 FXYD5 GLS2 GNAI2 GPHA2 GPR183 GRB14 HASPIN HDAC9 HEPN1 HLA-B HOXD8 HSBP1L1 IL15RA IL9R ISG20 KCNA3 KCNE3 KIF19 KLHL6 LRR1 LRRC37A3 LTB4R MAN2B1 MAP3K8 MARCHF10 MCCC1 MRGBP NAMPT NKG7 NOD2 NR2F6 NUDCD1 OPLAH OXGR1 PABPC4 PAF1 PARVG PHLDA2 PIK3CG PLLP PMAIP1 PSTPIP1 PTPRC PYURF RAB11FIP5 RAC2 RASSF5 RCN1 RHOH RNF103-CHMP3 RPL22L1 RRP15 SCAF8 SELPLG SFRP2 SLC7A13 SMCHD1 SPATA16 SPSB4 SQLE TAGAP TAT TBC1D30 TEX264 THEM4 THEM6 TINF2 TLL2 TMEM156 TRAM2 TRIM36 TUBB3 TWIST1 UBP1 UCN2 WAS WASHC2C WDFY4 WNT5B ZNF771

Column: CAS-116-3066-s010.xlsx-Kidney_down-Kidney_M_40
Genes (42): BLM CACNG6 CFAP61 CPNE1 CYB5D2 CYTH1 DBF4 ERCC5 ERO1A ETV6 FECH GEMIN6 H1-7 IER5 IFNAR2 INHBA IRAK4 IRF1 KCNK10 LIAT1 MCMDC2 MED20 MICAL1 MITF NUDT10 OSM P3H1 PCNX4 PLAUR PRKD3 PRMT6 PXMP4 QPCTL SGSH SKIDA1 SYDE2 THNSL1 TNFSF13B TP53BP1 TTLL4 UBALD2 ZFAND5

Column: CAS-116-3066-s010.xlsx-Kidney_down-Kidney_M_401
Genes (86): ANLN AURKB BIRC5 BUB1 BUB1B BUB3 CABYR CAD CALML5 CDC45 CDC6 CDCA2 CDK4 CDKN3 CENPA CENPF CENPI CEP55 COTL1 CYP2E1 DSCC1 DSG1 DTL E2F2 E2F7 E2F8 ERN2 ESCO2 FAM8A1 FKBP1A FLG2 FOXM1 GTSE1 IL1RN IQGAP3 KIF11 KIF2C KIF4A KRT14 KRT2 MAD2L1 MELK MKI67 MMP1 MTBP MYBL2 MYC NDC80 NEIL3 NLE1 NOXO1 NUF2 PCLAF PCNA PDZRN3 PKMYT1 PLK2 POLQ PTTG1 RAD54L RBM12B RBM20 RBMX2 RDM1 RRM1 RRM2 SBSN SERPINB3 SGO1 SKA1 SLC20A1 SLC25A28 SMC2 SNRPA TMCO4 TOP2A TPX2 TRAF2 TROAP TYMS UBE2C UBE2S UHRF1 USF3 WDR4 ZNF396

Column: CAS-116-3066-s010.xlsx-Kidney_down-Kidney_M_407
Genes (60): AFMID AKAP3 ANKRD18B APOL1 BTN2A2 C15orf40 C19orf25 C2orf68 C2orf72 CALCRL CASP1 CCDC110 CCDC80 CD248 CD70 CGAS CLIP3 COL8A1 EVI5L FIP1L1 FLNC FMO5 FOXF2 GC GNB4 GPR108 GPR65 GPT HES2 HK2 HNRNPA3 HNRNPD IFT88 IGDCC4 IL33 KIF17 MAGIX MLKL MSC MT2A NAA60 NKD2 NRP2 NTAQ1 OR2H2 PNMA6A RBP2 RFTN1 SEMA7A SERPINB9 SLC25A48 SNAI1 SP140 STPG2 TAP1 TNFAIP3 TRPV2 TYMP ZFYVE19 ZNF76

Column: CAS-116-3066-s010.xlsx-Kidney_down-Kidney_M_4166
Genes (15): ARRDC5 CD38 CSF2RB CTHRC1 DKK1 FCHSD1 GNAI2 MAN2B1 NOD2 RAC2 RCN1 RHOH SFRP2 TAGAP WNT5B

Column: CAS-116-3066-s010.xlsx-Kidney_down-Kidney_M_4209
Genes (16): AFMID C19orf25 CCDC80 CD70 FIP1L1 HK2 HNRNPA3 MAGIX MT2A NAA60 SEMA7A SERPINB9 SP140 TNFAIP3 TRPV2 TYMP

Column: CAS-116-3066-s010.xlsx-Kidney_down-Kidney_M_429
Genes (58): ADAMTS3 AQP9 ASCL3 ASTN2 ATAD2B ATP2B1 ATP2B4 BAG1 BBS2 BCKDHA CAVIN2 CAVIN4 CCL20 CD40 CD93 CRIM1 DNTTIP2 ECI1 EPM2A FBXO48 FCSK GCAT GIMAP4 GSTM3 HCFC1 HELLS IFITM2 IFNGR1 IRAK3 ITGB1 KCNJ2 KIF14 KLF7 LETMD1 LILRA6 LILRB3 MEFV MLIP MLLT11 NUDT7 PEBP1 PINK1 PITX2 PPIL4 PTAFR QKI QSOX2 RBM26 RRM2B SHQ1 SLC15A4 SPARC SPDYE10 TADA2A TAP2 THBD TLR4 TMEM185B

Column: CAS-116-3066-s010.xlsx-Kidney_down-Kidney_M_436
Genes (21): AQP11 CBFB CCDC85B CCL2 CLUH CMTM3 COG8 DISC1 DONSON ENTPD5 EREG FAM168B FITM2 GPR158 MAG NEK2 NLRP12 RNF217 RRAD RSPH9 TNFRSF6B

Column: CAS-116-3066-s010.xlsx-Kidney_down-Kidney_M_451
Genes (53): ACOX3 APAF1 ARHGAP23 BTN1A1 CFB CHRFAM7A CLDN6 COASY CPSF6 CXCL1 DAW1 DLC1 ENDOG ERI1 ESRRA FCN1 GFER HNRNPA0 HPSE HRH1 HRH2 IRF2 ISY1-RAB43 KCNS1 KLK11 LASP1NB MCEMP1 MCRIP2 MMP7 MSLN MYPOP NGFR NINJ1 OXLD1 PABPC3 PFKL PLPP1 PPP1R8 PXDN RNF125 RNF169 ROBO1 SIRT3 SRRM1 SYT16 THAP4 TM4SF20 TMEM238 TYW1B USP1 UTP25 ZBTB18 ZNF738

Column: CAS-116-3066-s010.xlsx-Kidney_down-Kidney_M_458
Genes (13): ABHD3 APMAP CSMD3 DEAF1 ERAP1 IQGAP1 KCNA1 LYG1 MICB MORC3 PCDHGA12 SFT2D1 TMEM80

Column: CAS-116-3066-s010.xlsx-Kidney_down-Kidney_M_48
Genes (20): B3GNT7 C6orf52 CCNE2 CDK2 CENPE CRCP CSF3 DDIAS DNAJB2 FAR1 FBXO5 FFAR2 KBTBD2 MAP3K7 PIGN PIM1 RBMS1 STPG4 YY2 ZNF30

Column: CAS-116-3066-s010.xlsx-Kidney_down-Kidney_M_671
Genes (10): AARS2 ADAMTS1 ALPK1 BCL2A1 BCL3 CYP1A1 ITPKA NFKB2 PPP1R10 R3HDM4

Column: CAS-116-3066-s010.xlsx-Kidney_down-Kidney_M_689
Genes (17): BLM CPNE1 CYB5D2 DBF4 ERO1A ETV6 IER5 IFNAR2 INHBA IRF1 OSM PLAUR PRKD3 QPCTL SKIDA1 TNFSF13B UBALD2

Column: CAS-116-3066-s010.xlsx-Kidney_down-Kidney_M_717
Genes (11): CDK2 CENPE CRCP CSF3 DDIAS DNAJB2 FBXO5 KBTBD2 PIM1 RBMS1 ZNF30

Column: CAS-116-3066-s010.xlsx-Kidney_down-Kidney_M_774
Genes (20): C10orf143 CBR1 GFPT2 IGFBP4 LRG1 MPZL1 OSMR PGM2L1 PON1 RAB1B RAPGEF5 RNF145 S100A2 SH3RF3 SIRT1 SMUG1 STX18 TMEM203 TMEM60 ZNF12

Column: CAS-116-3066-s010.xlsx-Ovary_up-Ovary_M_2117
Genes (23): AURKA AVPI1 BTN2A1 CASS4 FGF9 JOSD1 MIDEAS NFKBIA NFKBID OTULINL PALB2 PCK1 PDE10A PPP2R3C PSMG4 RAD51C SCYL3 SLC7A8 TBX3 TMEM186 TRAF4 ZNF101 ZNF410

Column: CAS-116-3066-s010.xlsx-Ovary_up-Ovary_M_254
Genes (28): ALG8 ANAPC1 ARL6 CCT7 DHX9 DNAAF4 DNAL1 ERCC8 EXTL2 IFT56 KHDC1 LARS2 NUP205 PDSS2 POLA1 PRKDC PRPS1 RAB11B RAVER2 RNLS RPGRIP1L SAMD15 SPG11 SRBD1 TCTN1 TTC27 UTP20 ZFYVE9

Column: CAS-116-3066-s010.xlsx-Ovary_up-Ovary_M_342
Genes (68): ABCA3 ADCY7 ADRA1A ARHGEF37 ASMTL ATP6V0E2 B4GALT7 B9D1 BAG2 BPHL CBX6 CCDC142 CCDC85C CCNG2 CHLSN CHMP5 CHST14 COQ10A CPNE1 CYP2W1 DPY30 ETV2 FCHO2 FYCO1 GAB1 GCSH HMGN2 IFNAR1 IVNS1ABP KCNK4 KDM5B KIFAP3 KLHL8 MAPK8IP1 METTL9 MVB12B NF2 NUDT16 ODC1 PCYOX1L PCYT2 PEX10 PIAS1 PKNOX1 POLR3H PPFIBP2 PXMP2 PYCR3 RAB23 RALBP1 RTN4IP1 SLC35G2 SLC39A4 SNRNP27 SPACA6 SPDYE3 SPHK2 TBC1D30 TCTA TMEM129 TNFSF10 TRAF6 TRPM1 TSEN2 UBE2E1 UROD VEZT ZFYVE1

Column: CAS-116-3066-s010.xlsx-Ovary_down-Ovary_M_1002
Genes (148): ACOXL AMH ANKDD1B ANPEP AQP6 ASF1B ASPM ATOH7 AUNIP AURKB BCAS1 BCL2L14 BCO2 BIRC5 BLM BRCA1 BUB1 BUB1B C8orf48 CCDC177 CCNB2 CDC20 CDC25C CDC45 CDCA2 CDCA5 CDH18 CDK5 CDKN3 CDT1 CENPA CENPE CENPM CENPU CEP55 CIT CKAP2 CKAP2L CLSPN CPNE4 CREB3L3 DAND5 DEPDC1 DEPDC1B DIAPH3 DLX4 DMRT2 DTL E2F2 E2F7 E2F8 ECT2 EGFL6 EML6 EPPIN ERFE ERP27 ESPL1 EXO1 FAM111B FANCA FBN2 FOXM1 FRMD5 GPR63 GPRIN1 GRIK2 GTSE1 HJURP HMMR HYAL3 IHH IQGAP3 KIF14 KIF15 KIF18B KIF20A KIF23 KIF2C KIF4A KNL1 LAMC3 LRGUK LRRC18 MDN1 MEGF10 MELK MINAR1 MKI67 MMP15 MND1 MTFR2 MYBL2 MYBPC3 MYL3 NCAPG NCAPH NDC80 NEIL3 NEK2 NETO2 NLRP12 NOS2 NUF2 NUP210 OR52D1 PBK PCLAF PIF1 PIMREG PKMYT1 PLAAT1 PLEKHH1 POLQ POMZP3 PRKCG PRX PTGES PTTG1 RACGAP1 RAD51 RAD54L RRM2 SAPCD2 SDK2 SHCBP1 SKA1 SKA3 SLC1A6 SPC24 SYT16 TACC3 TDRKH TIMELESS TK1 TNNI3 TOP2A TPX2 TRIM50 TROAP TSPAN33 TSPYL6 TTK TYMS UBE2C UBE2T UHRF1 USP50

Column: CAS-116-3066-s010.xlsx-Ovary_down-Ovary_M_1030
Genes (33): ADRB3 BNC2 BPGM BST2 CHAC2 CIDEA EGFR ESCO1 GINS3 GPSM2 HOXC5 IKZF2 JAK3 KIAA1671 LRRC8E LTBP3 MIA2 MRPS10 NAA20 NR5A1 PLCD3 PPL PRRG4 RFLNA RNF141 SACK1D SLC10A6 TPRG1 VPS4B WNK1 ZFTA ZNF618 ZNF853

Column: CAS-116-3066-s010.xlsx-Ovary_down-Ovary_M_1031
Genes (18): ARL16 C19orf47 CCDC6 CELF1 DUS2 GATA4 HS6ST2 IL17RD KANK1 MCU MGAT5 MID2 RARS1 RTL6 STAMBP SYCP2L VPS33B ZNF428

Column: CAS-116-3066-s010.xlsx-Ovary_down-Ovary_M_11
Genes (361): ACOXL ACTL7B ADAD2 ALOX15 AMER2 AMH AMZ1 ANGPTL6 ANKDD1B ANKS4B ANPEP APOBEC3B AQP6 ARHGAP11A ARHGAP11B ARHGAP36 ARHGAP8 ARPP21 ASF1B ASPM ASTL ATCAY ATOH7 ATP1A3 AUNIP AURKB B3GNT4 BCAS1 BCL2L14 BCO2 BIRC5 BLM BRCA1 BRDT BUB1 BUB1B C6orf52 C8orf48 CACNA1E CAMK2B CAMKV CAPN8 CBLN2 CCDC177 CCNB1 CCNB2 CCNI2 CDC20 CDC25C CDC45 CDCA2 CDCA5 CDCA8 CDH17 CDH18 CDK1 CDK5 CDK5R2 CDKN3 CDT1 CDX2 CENPA CENPE CENPF CENPK CENPM CENPU CEP55 CGA CHRNA3 CIP2A CIT CKAP2 CKAP2L CLSPN CNTN6 CNTNAP4 COX8C CPLX2 CPNE4 CPSF4L CR2 CREB3L3 CTNNA2 CUX2 DAND5 DBH DCC DDX4 DEPDC1 DEPDC1B DIAPH3 DIRAS2 DLGAP5 DLX4 DMRT2 DNAH17 DND1 DSCAM DTL E2F2 E2F7 E2F8 ECT2 EGFL6 ELAPOR1 ELAVL3 ELMOD1 EML6 EMX1 EPHA10 EPHA8 EPPIN ERFE ERP27 ESCO2 ESPL1 EXO1 EZHIP F2 FABP7 FAM111B FAM167A FAM184B FANCA FBN2 FBXW12 FIGLA FKBP6 FOXM1 FRMD5 GABBR2 GABRA5 GAD2 GDF9 GFAP GH1 GINS1 GINS4 GPR39 GPR63 GPRIN1 GRIK2 GRIN1 GRM4 GTSE1 GTSF1 H2BC13 HABP2 HCN2 HDGFL1 HIPK4 HJURP HMMR HNF1A HTR1D HYAL3 IGF2BP1 IGF2BP3 IHH INA IQGAP3 JPH3 KCNJ6 KCNJ9 KCNQ2 KHDC3L KIF11 KIF14 KIF15 KIF18B KIF20A KIF23 KIF2C KIF4A KNL1 KPNA7 KRT36 LAMC3 LDHAL6A LHB LMNB1 LMOD3 LRGUK LRRC18 LURAP1 MAEL MAP7D2 MCM4 MDGA2 MDN1 MEGF10 MEI4 MELK MINAR1 MIPEP MKI67 MMP15 MND1 MTFR2 MUC19 MYBL2 MYBPC3 MYH15 MYL3 MYO18B MYO1H MYO3B MYT1L NCAN NCAPG NCAPG2 NCAPH NDC80 NEIL3 NEK2 NETO2 NLRP12 NLRP2 NLRP5 NLRP7 NLRP9 NOL4 NOS2 NPAS1 NSG2 NUF2 NUP210 NUSAP1 OLIG1 OPALIN OR52D1 ORC6 OXT PABPC1L2B PADI6 PATL2 PBK PCLAF PGPEP1L PIF1 PIMREG PIWIL1 PKD1L3 PKHD1 PKMYT1 PLAAT1 PLEKHH1 PLK4 PNLDC1 POLQ POMC POMZP3 POU4F1 PRKCG PRL PRR11 PRX PTGES PTTG1 RACGAP1 RAD51 RAD51AP1 RAD54L RAX2 RIMKLA RNF17 RPH3A RRM2 RSPO2 SALL3 SALL4 SAPCD2 SAXO1 SCG3 SCGB1A1 SCN1A SDK2 SEC14L5 SETD9 SFTPA1 SFTPA2 SFTPB SFTPC SGO1 SHCBP1 SHD SHISA8 SKA1 SKA3 SLC1A2 SLC1A6 SLC22A2 SLC25A31 SLC38A8 SLC3A1 SLC44A5 SNCB SOHLH1 SOHLH2 SPAG5 SPC24 ST18 ST8SIA3 STIL SVOP SYCP2 SYCP3 SYNPR SYT14 SYT16 SYT5 TACC3 TAGLN3 TBPL2 TDRD1 TDRD5 TDRD9 TDRKH TEKT5 TERB1 TIMELESS TK1 TKTL1 TLE6 TM7SF3 TMC5 TMEM132D TMEM179 TMEM235 TMPRSS9 TNNI3 TNR TOP2A TPX2 TRIM42 TRIM50 TRIM71 TRIP13 TROAP TRPM5 TSPAN33 TSPYL6 TTK TUBB8 TUBB8B TYMS TYRP1 UBE2C UBE2T UBL4B UHRF1 UPB1 USP50 WEE2 ZFAND2A ZIC2 ZP1 ZP2 ZP3 ZWINT

Column: CAS-116-3066-s010.xlsx-Ovary_down-Ovary_M_1208
Genes (37): ALPK2 BCL11A BRI3BP CAMSAP3 CLDN1 CLEC18B CSMD3 CTSV DAPL1 DSP EML2 F2RL1 GALNT12 GLB1L3 HOPX IGSF3 IL1A IRX5 ISM2 ITGA2 JPH1 KIRREL2 NDRG4 NELL2 NR6A1 PALM3 PRKX PTH2R SLC15A1 SLC16A13 SLC41A1 SPATA31C2 STAT5A TMEM200C TTC9 TTLL13 WNT3

Column: CAS-116-3066-s010.xlsx-Ovary_down-Ovary_M_1347
Genes (19): ABTB1 AUH CALCOCO1 CECR2 FMO5 HEATR5B IL6R KLHDC3 LRRK2 MAP2K7 NCAPD2 NTAN1 PSAT1 SATB1 UBL7 WDTC1 WIPI2 YPEL3 ZER1

Column: CAS-116-3066-s010.xlsx-Ovary_down-Ovary_M_1483
Genes (45): ADRA2B ALS2CL BCAM BIRC3 CABP1 CARNS1 CASZ1 CCDC184 CCDC190 CDH26 CLDN10 CLIC5 CNTNAP3 CRIP1 CRIP2 CYP4A11 EPHA3 FOXS1 FRZB GAD1 GPR146 GPR20 HRC ITGA10 JAG2 JAM2 LGR6 LINGO1 MUSTN1 NMRK2 NOTCH3 NRGN OR51E1 PLS3 PPP2R5A SCGB3A1 SCN3A SEMA3G SLC5A4 SPTB TAC3 TBX2 TEX29 TREX2 TXNDC12

Column: CAS-116-3066-s010.xlsx-Ovary_down-Ovary_M_1545
Genes (29): ABR CD82 EDN1 FSIP2 GFOD1 GPR55 HYAL1 IL17RE ITGB4 KCNJ11 KCNQ3 LAMA5 LGI4 LRATD2 LRRC70 MOB2 MPL MPZL2 NQO1 NXN OSBPL6 PACRG PCDH1 PDE9A PHLDA2 RAB3D RASAL2 RNF144B S1PR5

Column: CAS-116-3066-s010.xlsx-Ovary_down-Ovary_M_1581
Genes (54): ADCYAP1 AJM1 ALDH1A3 AP1S2 B3GNT2 BGN C14orf132 CNTN4 CPLX1 DCLK3 DGKI DHH DOCK11 EDIL3 ETV1 F5 FAM107B FANCC FIBIN FLT3 FN1 GCNT1 GPR176 HAUS7 HDAC9 ITGA1 ITGB3 LCN12 NCMAP NMUR1 NPTN NSUN6 OPRD1 OVCH1 PALM2AKAP2 PDCD4 PDZD4 PTGDR PTPRJ SMAD7 SNTG2 SSTR2 ST8SIA6 STAC STK38L TENM1 TES THRB TNFAIP8 TP53I11 TRNP1 TSLP TSPAN7 WIPF1

Column: CAS-116-3066-s010.xlsx-Ovary_down-Ovary_M_1605
Genes (63): AGRN ANO8 ANOS1 ASGR1 C1GALT1 C2CD4C CBL CHCHD7 CLCF1 CLEC1A CMTM7 CNGB3 COL9A2 COX19 CPEB1 CYFIP1 CYGB DOK5 DTX1 ELFN2 FGF20 FIGNL2 GAA GPHA2 GPR85 GRB10 ID3 ID4 IL1R1 IL32 IL36R ITGA11 KALRN KDELR3 KLHL29 LAMB1 LENG9 LIMS1 MAT1A MGAT3 NOL4L NOX4 P4HA3 PITPNM1 PLAG1 PLAUR PLEKHG1 POM121L2 PPP1R3E PTMA RFPL3 RND3 RNF186 RXYLT1 SFXN4 SPON2 ST6GAL2 TANC1 UAP1L1 UQCC5 USP17L2 VCAN XKR6

Column: CAS-116-3066-s010.xlsx-Ovary_down-Ovary_M_167
Genes (13): ACVR1 CBS DCAF11 HTR2B HYKK IKBIP KCNK12 LRP12 MAP4K4 PGM2L1 PRRG1 RIPPLY2 TMC1

Column: CAS-116-3066-s010.xlsx-Ovary_down-Ovary_M_1852
Genes (8): ARHGAP11A ARHGAP11B CDK1 CENPK KIF11 LMNB1 PRR11 SGO1

Column: CAS-116-3066-s010.xlsx-Ovary_down-Ovary_M_19
Genes (150): ABHD5 ACAD11 ACER2 ACVR1B ADCK2 ADM AK4 ALDOA ALDOC ANGEL2 APLN ARAP2 ARID3A ARLN ASB12 BMAL2 BSG BTNL2 C12orf76 C21orf58 C2orf72 C3orf52 CABLES1 CARF CCDC18 CDAN1 CDC25A CDK13 CGB7 CHEK2 CLDN22 CLPB CNTRL DAAM1 DCUN1D4 DHFR DHRS13 DNAAF8 DYNLT2 EDRF1 EFNA3 EGLN3 ENO1 ENO2 EPRS1 EREG ERGIC1 ERO1A ESM1 FAM111A FAM234B GAL GAPDH GAS2 GNRH2 GPI H1-0 H1-10 HGFAC HLA-G IL11RA INTS13 IRAK2 KCNJ15 KCNJ16 KDM4C KDM5C KIF21A KLHDC8B KNOP1 KREMEN2 LDHA LIN9 MIF MIMS1 MRPS27 MTCL3 MTFP1 NEURL2 NOTUM NRDC NTF4 NTMT1 NUDT13 OSTF1 P4HA2 PAXIP1 PBXIP1 PCBD2 PCBP1 PFKFB3 PFKP PGAM1 PGAP3 PGK1 PKM PKN1 PLPP7 PNCK POC1A POFUT4 PPFIA4 PPME1 PRKCE PYGL RALB RCOR1 RFX2 RIT1 RNF10 SAMD10 SAP30 SDC4 SEC61G SHB SHMT2 SLBP SLC12A8 SLC16A3 SLC2A1 SLC2A5 SLC35E1 SLC6A8 SMAP1 SNED1 SPATA25 SPDYE10 TARS3 TASOR TEX264 TFG TFR2 TMEM185B TNFAIP1 TPI1 TPM3 TRIM2 TRMT2B UBA1 USP32 VEGFA ZDHHC9 ZFAND3 ZFP41 ZNF155 ZNF491 ZNF527 ZNF540 ZNF594 ZNRF2

Column: CAS-116-3066-s010.xlsx-Ovary_down-Ovary_M_1958
Genes (25): ALPK2 BCL11A CAMSAP3 CLDN1 CLEC18B CSMD3 CTSV DAPL1 DSP F2RL1 GALNT12 IGSF3 IL1A IRX5 JPH1 KIRREL2 NDRG4 NELL2 NR6A1 PTH2R SLC15A1 SPATA31C2 TMEM200C TTC9 WNT3

Column: CAS-116-3066-s010.xlsx-Ovary_down-Ovary_M_1959
Genes (10): BRI3BP EML2 HOPX ISM2 ITGA2 PALM3 PRKX SLC16A13 SLC41A1 STAT5A

Column: CAS-116-3066-s010.xlsx-Ovary_down-Ovary_M_2049
Genes (15): ACKR1 ADCY4 ADM5 AQP1 DCBLD1 FAM110D FAM124B ITPKB PIEZO1 PSRC1 RAMP3 SH2D3C SNAI1 TACR1 THSD1

Column: CAS-116-3066-s010.xlsx-Ovary_down-Ovary_M_209
Genes (83): ADRA1B ADRB3 ARHGAP21 ARL16 ARX BCL11B BNC2 BPGM BST2 C19orf47 CA2 CCDC200 CCDC6 CELF1 CHAC2 CIDEA DUS2 DZIP1 EGFR ESCO1 F11R FIGN GATA4 GINS3 GPR62 GPSM2 H2AB1 H2AB3 HOXC5 HS6ST2 IKZF2 IL17RD JAK3 KANK1 KIAA1671 LRP3 LRRC8E LTBP3 MCU MGAT5 MIA2 MID2 MRPS10 MXD1 NAA20 NBL1 NLRP1 NR5A1 PEX3 PLCD3 PLEKHN1 PPL PRRG2 PRRG4 RARS1 RFLNA RNF141 RTL6 SACK1D SCN7A SDCBP2 SERPINB1 SLC10A6 SLC35A3 SLC39A9 SOBP STAMBP SYCP2L SYNJ2BP-COX16 TBC1D2 TMEM106A TMEM154 TOM1 TPRG1 VPS33B VPS4B VRK2 WNK1 YOD1 ZFTA ZNF428 ZNF618 ZNF853

Column: CAS-116-3066-s010.xlsx-Ovary_down-Ovary_M_221
Genes (50): ADRB2 AKNAD1 ANO9 ANXA3 ATP6V1C2 BEX5 BRCC3 C19orf73 CCDC39 CXCR2 ERBB3 ERICH4 FAM178B FAM3B FRMD8 FRRS1L GOLGA7B GSTP1 HIP1R HLA-DQA2 HLA-DQB2 IQGAP2 KIAA1549L KLB LANCL3 LNX1 LUZP2 MAL MARK2 METAP1 NBEAL2 NR2E3 OPN4 PERM1 PLCH2 PPP2R2C SCNN1B SGPL1 SH3TC2 SIX2 SLC52A1 SOX2 SOX7 SULT1E1 SYNE1 SYT7 SYTL1 THSD4 TNFRSF18 TTC28

Column: CAS-116-3066-s010.xlsx-Ovary_down-Ovary_M_307
Genes (144): AADAC ACP3 ADSS1 AGMAT ALPK2 ANKFN1 B3GNT3 BAIAP3 BCL11A BRI3BP C6orf132 C8G C9orf152 CA12 CACNB4 CAMSAP3 CAPN12 CELSR1 CLDN1 CLDN7 CLEC18B CLIC3 COL23A1 CSMD3 CTNND1 CTSV CYP11B1 CYP17A1 CYP2J2 DAPK2 DAPL1 DENND2A DSC2 DSP ECI2 ECM1 EML2 ENTPD3 EPB41L4A EPHX3 ERLN ETV4 F12 F2RL1 FAAH2 FABP5 FFAR4 FGFR3 FRMPD4 GALNT12 GALNT14 GALNT5 GIPR GJA3 GLB1L3 GRN GSDMA GSTA2 H1-3 HCAR2 HCAR3 HMGA1 HOPX HSD3B2 IGSF3 IKBKE IL1A INSL3 IRX3 IRX5 ISM2 ITGA2 JPH1 KCNS1 KIRREL2 KLK1 KRT80 LAMP3 LRAT LYPD5 MAP3K15 MAPK13 MROH1 MYB MYCL NDRG4 NELL2 NEU3 NOD2 NR6A1 OIT3 OSBPL3 PALM3 PAQR5 PCDHB1 PCP2 PGCKA1 PLEK2 PPP1R1A PRKX PTH2R RIMBP3C RNF208 RSPO1 RTKN2 SERINC2 SFTPD SLC15A1 SLC16A13 SLC41A1 SLC46A2 SLC7A5 SPATA31C2 SPDYE1 SPRR2G SPTSSB ST14 ST8SIA5 STAT5A STON2 STXBP2 STYK1 SULT2A1 TACSTD2 TAS2R13 TENM2 TFCP2L1 TGFA TGFBR3L TJP3 TMEM184A TMEM200C TOLLIP TTC9 TTLL13 TUBB4A VAV3 VDR VSIG2 WNT3 ZC3H12B ZNF25 ZNF365 ZSCAN10

Column: CAS-116-3066-s010.xlsx-Ovary_down-Ovary_M_319
Genes (60): ACER2 ADM AK4 ALDOA ALDOC ARLN BSG BTNL2 C2orf72 CDC25A CNTRL DHFR DHRS13 DNAAF8 EFNA3 EGLN3 ENO1 ENO2 ERO1A ESM1 FAM234B GAPDH GAS2 GNRH2 GPI INTS13 IRAK2 KDM4C KDM5C MIF MIMS1 MTFP1 NRDC PCBP1 PFKFB3 PGAM1 PGK1 PKM PKN1 PNCK POFUT4 PPFIA4 PPME1 PYGL RCOR1 RIT1 RNF10 SEC61G SLBP SLC2A1 SLC2A5 SLC35E1 SLC6A8 SMAP1 TFG TPI1 UBA1 USP32 VEGFA ZFAND3

Column: CAS-116-3066-s010.xlsx-Ovary_down-Ovary_M_322
Genes (19): ABHD5 ACVR1B ARAP2 BMAL2 C3orf52 CLDN22 EREG H1-0 IL11RA KCNJ15 KLHDC8B MTCL3 PBXIP1 PLPP7 POC1A RALB SAMD10 ZFP41 ZNRF2
